Source: Rummagene, which extracts columns of genes from supplementary tables. Genes are given as human symbols even where the study used another organism, and not in the table's order.

Genes (395): ABHD10, ACAT2, ACOT11, ACSL5, ADAM19, ADAMTS2, ADGRF1, ADM, ADRB1, AFAP1L2, AKT1S1, ALDH1A3, ALDH2, ALG10B, ALKBH5, ANGPTL4, ANKRD13B, ANKRD37, ANKRD46, ANO9, ANXA1, ANXA3, ARC, AREG, ARMC5, ASAP1, ATAD5, ATF2, B4GALNT3, B4GALT6, BBS10, BDNF, BHLHE40, BLACAT1, BMP4, BOLA2B, BRIP1, BTG1, C1orf116, C2CD2L, C3orf52, CA2, CACNA1D, CACNA1G, CARNS1, CAV1, CAV2, CAVIN3, CBX6, CCNG2, CCNP, CCSAP, CCSER2, CCZ1B, CD44, CDC42EP1, CDH15, CEMIP, CENPN, CHD7, CHPF, CITED4, CLCN5, CLCN6, CLDND1, CLK1, CLK4, CLOCK, COBL, COCH, COL13A1, COL17A1, CORO1A, CORO6, CPLX1, CPT2, CREB3L2, CRY1, CSRNP1, CST6, CYB5R2, CYBRD1, CYP24A1, CYP26B1, CYP4F11, DDA1, DDIT3, DDIT4, DDX3Y, DENND2C, DHFR2, DHRS2, DLX4, DMAC1, DMTN, DNAJB1, DNAJB5, DNER, DNMBP, DPEP1, DUSP4, DUSP5, DYNLRB1, E2F8, EBPL, EGLN3, EGR1, EGR3, EHF, EIF5A2, EML6, EMP2, ETS2, EVI5L, EZR, FAM110C, FCHSD1, FDFT1, FERMT2, FGF19, FLOT1, FN1, FNBP4, FOS, FOSL2, FOXRED2, FRAS1, FSCN1, FSD1, GABRE, GALNT5, GAN, GAS7, GATA2, GCAT, GEM, GFOD1, GPAT3, GRHL3, GSDMB, GSTT2B, GTF2E1, H2AC25, H2AC6, HCN2, HDAC4, HEG1, HEYL, HIBCH, HILPDA, HIP1R, HMGCR, HMGCS1, HOXB4, HOXB5, HOXB6, HOXB8, HS3ST1, HSD17B10, HSPA1A, HSPA1B, HTR7, ID2, ID3, IDI1, IGFBP6, IGSF3, IL27RA, IL6ST, ING1, INSIG1, INSIG2, IQANK1, IQCN, IRAG1, ITGA7, ITGA9, ITGAX, ITGB4, JUN, KAZALD1, KDM4B, KDM4C, KDM5D, KHDRBS3, KIF16B, KLF2, KLHDC3, KRT80, L3MBTL3, LAMA4, LAMC3, LCA5, LCORL, LDLR, LFNG, LGALS3BP, LIN52, LIN7C, LOC128125822, LPIN1, LSS, LTK, LYPD3, MAFF, MAL2, MAPK15, MARVELD1, MCAM, MDM2, MEIOSIN, MERTK, METTL27, MIB1, MIGA2, MKNK2, MKX, MRC2, MRM1, MSH5, MSMO1, MTUS1, MXD1, MYC, MYH15, MYOF, NAB2, NCOA5, NECTIN1, NETO2, NF2, NFASC, NFS1, NIBAN1, NKX6-1, NOL4L, NOVA2, NPNT, NR2F2, NR4A1, NRARP, NRBP2, NT5E, NTN1, NUDT19, ODAD2, OGDHL, OIP5, OR51B5, OSBPL6, OVGP1, OVOL1, PAG1, PALB2, PALM3, PARD6B, PDE2A, PDLIM5, PDZD7, PEAK1, PEG10, PER1, PIGV, PIM1, PIP4K2C, PITPNC1, PKIB, PLAGL2, PLCD3, PLCXD2, PLEKHA2, PLK2, PMEL, PNPLA8, PNRC1, POFUT4, POLR2A, PPFIBP1, PPIP5K2, PPP1R3B, PRKCH, PRMT2IP, PSKH1, PTAFR, PTCH1, PTP4A3, PXDN, RAB15, RAB5A, RAB8B, RAD54L, RBFA, REEP2, REXO1, RHEBL1, RHOB, RIOX1, RNF128, RNF170, RNF182, RNF208, RPS27L, RPS4Y1, RPS6KA3, RPS6KA5, RSBN1, SAMD5, SAMTOR, SAT1, SAXO4, SCG2, SCN4A, SCUBE1, SEMA7A, SERTAD2, SESN1, SESN3, SFMBT1, SH3TC1, SH3TC2, SHF, SLC12A8, SLC16A3, SLC22A17, SLC2A3, SLC39A8, SLC4A8, SLC7A2, SLX4, SMAD7, SMIM13, SMIM20, SORT1, SOX4, SPC24, SPIRE1, SS18, STARD4, STING1, STK39, STX11, STYX, SULT1C2, SUSD2, SYTL2, SYTL3, TACSTD2, TAF5, TCF7, TCTA, THEM6, THNSL1, TIGD5, TMCC2, TMED4, TMEM158, TMEM234, TMEM59L, TMEM98, TMTC2, TNFRSF13C, TNRC18, TNS4, TOE1, TRIB2, TRIM36, TRNP1, TSPAN1, TSPAN14, TTC39B, TTLL3, TUBB3, TUT1, UCP2, ULBP3, UPP1, USP40, VCAN, VSNL1, WWP1, YPEL2, ZBED2, ZBTB8B, ZFP36, ZNF124, ZNF195, ZNF296, ZNF33B, ZNF385A, ZNF551, ZNF587B, ZNF710, ZNF777, ZNF783, ZNF827
Column: CTM2-13-e1279-s002.xlsx-RNA-seq_data-gene_id
Caption: genes with |log2FC| > 0.5 and padj < .05 as statistically different expression (Supplementary **file 2**)  Supporting Information  Click here for additional data file

Genes (396): ABHD10, ACAT2, ACOT11, ACSL5, ADAM19, ADAMTS2, ADGRF1, ADM, ADRB1, AFAP1L2, AKT1S1, ALDH1A3, ALDH2, ALG10B, ALKBH5, ANGPTL4, ANKRD13B, ANKRD37, ANKRD46, ANO9, ANXA1, ANXA3, ARC, AREG, ARMC5, ASAP1, ATAD5, ATF2, B4GALNT3, B4GALT6, BBS10, BDNF, BHLHE40, BLACAT1, BMP4, BOLA2B, BRIP1, BTG1, C1orf116, C2CD2L, C3orf52, CA2, CACNA1D, CACNA1G, CARNS1, CAV1, CAV2, CAVIN3, CBX6, CCNG2, CCNP, CCSAP, CCSER2, CCZ1B, CD44, CDC42EP1, CDH15, CEMIP, CENPN, CHD7, CHPF, CITED4, CLCN5, CLCN6, CLDND1, CLK1, CLK4, CLOCK, COBL, COCH, COL13A1, COL17A1, CORO1A, CORO6, CPLX1, CPT2, CREB3L2, CRY1, CSRNP1, CST6, CYB5R2, CYBRD1, CYP24A1, CYP26B1, CYP4F11, DDA1, DDIT3, DDIT4, DDX3Y, DENND2C, DHFR2, DHRS2, DLX4, DMAC1, DMTN, DNAJB1, DNAJB5, DNER, DNMBP, DPEP1, DUSP4, DUSP5, DYNLRB1, E2F8, EBPL, EGLN3, EGR1, EGR3, EHF, EIF5A2, EML6, EMP2, ETS2, EVI5L, EZR, FAM110C, FCHSD1, FDFT1, FERMT2, FGF19, FLOT1, FN1, FNBP4, FOS, FOSL2, FOXRED2, FRAS1, FSCN1, FSD1, GABRE, GALNT5, GAN, GAS7, GATA2, GCAT, GEM, GFOD1, GPAT3, GRHL3, GSDMB, GSTT2B, GTF2E1, H2AC25, H2AC6, HCN2, HDAC4, HEG1, HEYL, HIBCH, HILPDA, HIP1R, HMGCR, HMGCS1, HOMEZ, HOXB4, HOXB5, HOXB6, HOXB8, HS3ST1, HSD17B10, HSPA1A, HSPA1B, HTR7, ID2, ID3, IDI1, IGFBP6, IGSF3, IL27RA, IL6ST, ING1, INSIG1, INSIG2, IQANK1, IQCN, IRAG1, ITGA7, ITGA9, ITGAX, ITGB4, JUN, KAZALD1, KDM4B, KDM4C, KDM5D, KHDRBS3, KIF16B, KLF2, KLHDC3, KRT80, L3MBTL3, LAMA4, LAMC3, LCA5, LCORL, LDLR, LFNG, LGALS3BP, LIN52, LIN7C, LPIN1, LSS, LTK, LYPD3, MAFF, MAL2, MAPK15, MARVELD1, MCAM, MDM2, MEIOSIN, MERTK, METTL27, MIB1, MIGA2, MKNK2, MKX, MRC2, MRM1, MSH5, MSMO1, MTUS1, MXD1, MYC, MYH15, MYOF, NAB2, NCOA5, NECTIN1, NETO2, NF2, NFASC, NFS1, NIBAN1, NKX6-1, NOL4L, NOVA2, NPEPL1, NPNT, NR2F2, NR4A1, NRARP, NRBP2, NT5E, NTN1, NUDT19, ODAD2, OGDHL, OIP5, OR51B5, OSBPL6, OVGP1, OVOL1, PAG1, PALB2, PALM3, PARD6B, PDE2A, PDLIM5, PDZD7, PEAK1, PEG10, PER1, PIGV, PIM1, PIP4K2C, PITPNC1, PKIB, PLAGL2, PLCD3, PLCXD2, PLEKHA2, PLK2, PMEL, PNPLA8, PNRC1, POFUT4, POLR2A, PPFIBP1, PPIP5K2, PPP1R3B, PRKCH, PRMT2IP, PSKH1, PTAFR, PTCH1, PTP4A3, PXDN, RAB15, RAB5A, RAB8B, RAD54L, RBFA, REEP2, REXO1, RHEBL1, RHOB, RIOX1, RNF128, RNF170, RNF182, RNF208, RPS27L, RPS4Y1, RPS6KA3, RPS6KA5, RSBN1, SAMD5, SAMTOR, SAT1, SAXO4, SCG2, SCN4A, SCUBE1, SEMA7A, SERTAD2, SESN1, SESN3, SFMBT1, SH3TC1, SH3TC2, SHF, SLC12A8, SLC16A3, SLC22A17, SLC2A3, SLC39A8, SLC4A8, SLC7A2, SLX4, SMAD7, SMIM13, SMIM20, SORT1, SOX4, SPC24, SPIRE1, SS18, STARD4, STING1, STK39, STX11, STYX, SULT1C2, SUSD2, SYTL2, SYTL3, TACSTD2, TAF5, TCF7, TCTA, THEM6, THNSL1, TIGD5, TMCC2, TMED4, TMEM158, TMEM234, TMEM59L, TMEM98, TMTC2, TNFRSF13C, TNRC18, TNS4, TOE1, TRIB2, TRIM36, TRNP1, TSPAN1, TSPAN14, TTC39B, TTLL3, TUBB3, TUT1, UCP2, ULBP3, UPP1, USP40, VCAN, VSNL1, WWP1, YPEL2, ZBED2, ZBTB8B, ZFP36, ZNF124, ZNF195, ZNF296, ZNF33B, ZNF385A, ZNF551, ZNF587B, ZNF710, ZNF777, ZNF783, ZNF827
Column: CTM2-13-e1279-s002.xlsx-RNA-seq_data-gene_name
Caption: genes with |log2FC| > 0.5 and padj < .05 as statistically different expression (Supplementary **file 2**)  Supporting Information  Click here for additional data file

Genes (311): ACTN1, ACTN4, ADAR, ADGRL1, ADRM1, AGBL5, AGK, ALS2, ALYREF, ANKIB1, AP3S1, ARG2, ARL6IP4, ARPC3, ASNS, ASPH, ATF4, ATP5IF1, ATP5MJ, ATP6V0E1, BAIAP2L1, BAMBI, BID, BLTP2, BRIX1, BTBD10, BUD13, C11orf98, C14orf119, C16orf46, CALU, CAPN2, CASZ1, CCN1, CCSER2, CD276, CD55, CDC42, CDK5RAP3, CDV3, CDYL, CHMP2A, CHSY1, CHTOP, CLDN7, CLK3, CNBP, COX16, COX6A1, COX7A2L, CTDNEP1, CTNNB1, CTSB, DAP, DAP3, DAZAP2, DCAF16, DENND3, DHCR24, DNAJA3, DNAJB1, DNAJC8, DUSP6, DYNC1H1, DYNC1LI1, DYNLRB1, EEFSEC, EFHD2, EFL1, EHMT1, EI24, EIF3D, EIF3J, EIF3L, ELMO2, ELOVL5, EPAS1, ERBIN, EXOC6B, F11R, FAT1, FDXR, FGFRL1, FNDC3B, FOXD1, FOXO3, FYCO1, GBA2, GDI1, GJB3, GNAI1, GNAZ, GNB1, GNL3L, GOT2, GRB2, GSTO2, GTF2F1, GTSF1, GYS1, H1-2, H2AC15, HBE1, HBP1, HBS1L, HDAC3, HDLBP, HIGD2A, HIP1R, HLA-C, HMOX2, HNRNPUL2, HSF2, HSPE1, IDH1, ILF2, ISCU, ITCH, ITGA3, ITPR3, ITPRIP, JMJD1C, JOSD1, JSRP1, JTB, KCTD14, KHSRP, KIAA0513, L1CAM, LAMA5, LAMC2, LATS1, LBHD1, LEMD1, LIMA1, LRBA, LSM3, LTAP1, MAPKBP1, MARS1, MARVELD2, MECP2, MED8, METTL2B, MFAP3, MGA, MORF4L2, MRFAP1, MRPL42, MRPS21, MRPS26, MRRF, MTFR1L, MXD3, MYL12A, MYL12B, MYL6, NBEAL1, NDUFA8, NDUFB9, NIFK, NIP7, NLRP2, NME1-NME2, NME2, NOLC1, NPC1, NRBF2, NUDCD3, OAT, OAZ1, OGA, OGT, OSBP, OST4, OSTF1, OXA1L, PANK2, PDCD10, PDCD11, PDXDC1, PFDN6, PFKP, PGAP2, PLAU, PLCD3, PLCXD1, PLEK2, PLEKHM3, PLIN3, POLD4, PPCDC, PPIB, PPIF, PPP1R15A, PPP6R2, PRELID1, PRICKLE3, PRMT9, PRNP, PRRG1, PSMA6, PSMB1, PSMD2, PSMD6, PSMD7, PTGS1, PTK2, PTPRA, PTRHD1, RAB5A, RAB8A, RBM7, RELA, RFC2, RNF168, RNF7, RNF8, RPL10, RPL13, RPL14, RPL15, RPL19, RPL36, RPL37A, RPL4, RPL5, RPS19, RPS6, SACS, SAMD4A, SARS1, SBDS, SCP2, SCYL1, SDF2, SEC24B, SEC24C, SEC31A, SEM1, SEPTIN2, SERP1, SF3B1, SF3B3, SGMS1, SH3GL1, SHC1, SIGMAR1, SIVA1, SLC35D4, SLC39A14, SMARCC1, SMURF2, SNX22, SRF, STIP1, STK38L, STK4, SUGP2, SUPT4H1, SURF4, SYNJ2, TAB2, TADA3, TERF2, TFRC, TGIF1, THBS1, TIMM23, TIMM8B, TMBIM6, TMED5, TMEM216, TMEM39A, TMEM41B, TMEM81, TMSB4X, TNNI3, TNPO1, TNPO3, TOMM7, TPM2, TRAF3, TRIB1, TRIM4, TST, TUFM, UQCRH, USE1, USP8, VAMP7, VEZT, WAC, WDR5, YLPM1, YWHAE, YWHAG, ZBTB18, ZBTB21, ZC3HC1, ZDHHC7, ZMAT2, ZMIZ2, ZNF134, ZNF174, ZNF217, ZNF263, ZNF317, ZNF445, ZNF526, ZNF622
Column: CTM2-13-e1279-s002.xlsx-MeRIP-seq_data-name
Caption: genes with |log2FC| > 0.5 and padj < .05 as statistically different expression (Supplementary **file 2**)  Supporting Information  Click here for additional data file

Genes (318): ACTN1, ACTN4, ADAR, ADGRL1, ADRM1, AGBL5, AGK, ALS2, ALYREF, ANKIB1, AP3S1, ARG2, ARL6IP4, ARPC3, ASNS, ASPH, ATF4, ATP5IF1, ATP5MJ, ATP6V0E1, BAIAP2L1, BAMBI, BID, BLTP2, BRIX1, BTBD10, BUD13, C11orf98, C14orf119, C16orf46, CALU, CAPN2, CASZ1, CCN1, CCSER2, CD276, CD55, CDC42, CDK5RAP3, CDV3, CDYL, CHMP2A, CHSY1, CHTOP, CLDN7, CLK3, CNBP, COX16, COX6A1, COX7A2L, CTDNEP1, CTNNB1, CTSB, DAP, DAP3, DAZAP2, DCAF16, DENND3, DHCR24, DNAJA3, DNAJB1, DNAJC8, DUSP6, DYNC1H1, DYNC1LI1, DYNLRB1, EEFSEC, EFHD2, EFL1, EHMT1, EI24, EIF3D, EIF3J, EIF3L, ELMO2, ELOVL5, EPAS1, ERBIN, EXOC6B, F11R, FAT1, FDXR, FGFRL1, FNDC3B, FOXD1, FOXO3, FYCO1, GBA2, GDI1, GJB3, GNAI1, GNAZ, GNB1, GNL3L, GOT2, GRB2, GSTO2, GTF2F1, GTSF1, GYS1, H1-2, H2AC15, HBE1, HBP1, HBS1L, HDAC3, HDLBP, HIGD2A, HIP1R, HLA-C, HMOX2, HNRNPUL2, HSF2, HSPE1, IDH1, ILF2, ISCU, ITCH, ITGA3, ITPR3, ITPRIP, JMJD1C, JOSD1, JSRP1, JTB, KCTD14, KHSRP, KIAA0513, L1CAM, LAMA5, LAMC2, LATS1, LBHD1, LEMD1, LIMA1, LRBA, LSM3, LTAP1, MAPKBP1, MARS1, MARVELD2, MECP2, MED8, METTL2B, MFAP3, MGA, MORF4L2, MRFAP1, MRPL42, MRPS21, MRPS26, MRRF, MT-ATP6, MT-CO2, MT-CYB, MT-ND2, MT-ND4, MT-ND5, MT-ND6, MTFR1L, MXD3, MYL12A, MYL12B, MYL6, NBEAL1, NDUFA8, NDUFB9, NIFK, NIP7, NLRP2, NME1-NME2, NME2, NOLC1, NPC1, NRBF2, NUDCD3, OAT, OAZ1, OGA, OGT, OSBP, OST4, OSTF1, OXA1L, PANK2, PDCD10, PDCD11, PDXDC1, PFDN6, PFKP, PGAP2, PLAU, PLCD3, PLCXD1, PLEK2, PLEKHM3, PLIN3, POLD4, PPCDC, PPIB, PPIF, PPP1R15A, PPP6R2, PRELID1, PRICKLE3, PRMT9, PRNP, PRRG1, PSMA6, PSMB1, PSMD2, PSMD6, PSMD7, PTGS1, PTK2, PTPRA, PTRHD1, RAB5A, RAB8A, RBM7, RELA, RFC2, RNF168, RNF7, RNF8, RPL10, RPL13, RPL14, RPL15, RPL19, RPL36, RPL37A, RPL4, RPL5, RPS19, RPS6, SACS, SAMD4A, SARS1, SBDS, SCP2, SCYL1, SDF2, SEC24B, SEC24C, SEC31A, SEM1, SEPTIN2, SERP1, SF3B1, SF3B3, SGMS1, SH3GL1, SHC1, SIGMAR1, SIVA1, SLC35D4, SLC39A14, SMARCC1, SMURF2, SNX22, SRF, STIP1, STK38L, STK4, SUGP2, SUPT4H1, SURF4, SYNJ2, TAB2, TADA3, TERF2, TFRC, TGIF1, THBS1, TIMM23, TIMM8B, TMBIM6, TMED5, TMEM216, TMEM39A, TMEM41B, TMEM81, TMSB4X, TNNI3, TNPO1, TNPO3, TOMM7, TPM2, TRAF3, TRIB1, TRIM4, TST, TUFM, UQCRH, USE1, USP8, VAMP7, VEZT, WAC, WDR5, YLPM1, YWHAE, YWHAG, ZBTB18, ZBTB21, ZC3HC1, ZDHHC7, ZMAT2, ZMIZ2, ZNF134, ZNF174, ZNF217, ZNF263, ZNF317, ZNF445, ZNF526, ZNF622
Column: CTM2-13-e1279-s002.xlsx-MeRIP-seq_data-Name
Caption: genes with |log2FC| > 0.5 and padj < .05 as statistically different expression (Supplementary **file 2**)  Supporting Information  Click here for additional data file

Genes (10): ALKBH5, CCSER2, DNAJB1, DYNLRB1, HIP1R, PLCD3, RAB5A, YTHDF1, YTHDF2, YTHDF3
Column: CTM2-13-e1279-s001.docx-1-Primer_names
Caption: efficiency. Details of the target sequences used in this study were listed in Table **S1**  Supporting Information  Click here for additional data file

Paper: PMC10196219
